Paper: PMC8008953
Gene lists read by software from the paper's tables and supplementary files (Rummagene). Names were converted to human gene symbols, whatever the organism studied; row order is not kept.

Column: LSA-2019-00490_TableS4.xls-Supplementary_Table_4-Supplementary_Table_4_Sequences_of_primers_used_for_qPCR_analysis
Genes (6): ACTB, GPC1, JUNB, POLD2, RPL34, SRSF7
